Paper: PMC6969427 (part 5 of 5)
Source: Rummagene, which extracts columns of genes from supplementary tables. Genes are given as human symbols even where the study used another organism, and not in the table's order.

Column: 10020_2019_135_MOESM11_ESM.xlsx-Asthma-COPD_Drug-Target-Target
Caption: illustration as well. The detailed results of drug-target interactions are reported in Additional file **11**  Additional file 11. The list of candidate consensus drug-target interactions
Genes (24): ALK, KLC3, FGFR1, FKBP1A, ABCC1, MAPK10, HOXD1, TUBB3, ABCC3, MUC2, CDA, ATR, KRT18, IGF2, NRG1, TUBA3D, KDR, DHFR, CYP2B6, RARA, SPG7, FGF2, PGD, CD55

Column: 10020_2019_135_MOESM11_ESM.xlsx-Asthma-IPF_Drug-Target-Target
Caption: illustration as well. The detailed results of drug-target interactions are reported in Additional file **11**  Additional file 11. The list of candidate consensus drug-target interactions
Genes (30): TUBB2B, ADCYAP1, ABCC3, VEGFC, PDGFB, MBP, DUSP1, FKBP1A, MYC, SIK1, ACHE, RAMP3, CP, JAK3, NRG1, MAPK10, MS4A2, NOS2, SLC22A16, KDR, THBS1, DDC, TUBB3, ABCG2, EDNRB, WEE1, FGF2, KLC3, CES1, TG

Column: 10020_2019_135_MOESM11_ESM.xlsx-COPD-IPF_Drug-Target-Target
Caption: illustration as well. The detailed results of drug-target interactions are reported in Additional file **11**  Additional file 11. The list of candidate consensus drug-target interactions
Genes (63): NFE2, TUBB8, NRG1, CSF3R, TNFSF13B, IL1A, IL1B, MMP1, CSF1, GHRL, ABCC3, KLC3, CCNE1, PTPRB, PLAU, IGFBP3, ITGAL, NTF3, CXCL8, RUNX1, BCHE, OXTR, FLT4, TPM3, TUBB3, RET, SULT2B1, SRMS, PTPRC, S100B, CYP3A5, FASN, ITGB2, SLC2A5, ALDH3A1, ABL2, F2R, MUC16, CYP1A2, FOLH1, KDR, CDKN1B, CXCR2, HCK, SPP1, NR4A1, TGFBR3, MAPK10, SLC5A1, GPRC5A, VEGFA, IL6R, FCGR2B, FGF2, HIF1A, SSTR1, TOP1, CYP1B1, PDGFA, GALNT14, FKBP1A, TLR8, CDKN2A
